Paper: PMC9433665
Source: Rummagene, which extracts columns of genes from supplementary tables. Genes are given as human symbols even where the study used another organism, and not in the table's order.

Column: fonc-12-930038.nxml--id
Caption: with prognosis were identified with a p value of 0.05. ( Figure 2A and **Table 1**)  The unicox results of aliphatic acid metabolism related genes in BLCACYP1B1FADS1FAAHDHCR24CPT1BEPHX1ACSBG2ME1FASNACAT1SERINC1ACLYNUDT19SCDPTGISDECR1SLC27A2
Genes (17): EPHX1, FASN, FAAH, ACLY, CPT1B, PTGIS, ME1, CYP1B1, SCD, DHCR24, FADS1, NUDT19, ACAT1, SLC27A2, DECR1, ACSBG2, SERINC1
